Paper: PMC10915417
Gene lists read by software from the paper's tables and supplementary files (Rummagene). Names were converted to human gene symbols, whatever the organism studied; row order is not kept.

Column: gs-13-02-209.nxml-Table_1-Gene
Genes (7): ALDOA, ENO2, LDHA, PGK1, SLC2A1, SLC2A3, STAT1
